Paper: PMC9461120
Gene lists read by software from the paper's tables and supplementary files (Rummagene). Names were converted to human gene symbols, whatever the organism studied; row order is not kept.

Column: 40246_2022_412_MOESM5_ESM.xlsx-Transcription_Factor_results-Transcription_factor
Caption: involved in TED pathogenesis. Detailed information of the TFs is summarized in Additional file **5**  Additional file 5: Table S5 Detailed information of predicted transcription factors
Genes (183): UBN1, TBX3, ZSCAN21, HSF2, BARHL1, HOXA2, ID1, ZNF260, FOXD2, ZNF350, ZNF766, ZNF740, ZNF528, TFEB, ASH1L, ZNF134, LCORL, FOXE1, WRNIP1, TOP2B, THAP1, GUCY1B1, ZSCAN31, ZIM3, NPM1, NFE2L1, ADA2, ZNF563, HMGA1, ZNF282, CC2D1A, ZNF7, SALL4, RFX7, KAT2A, ZNF101, CHAMP1, ZNF2, ZNF711, SRPK1, FEV, KDM7A, ARID5B, DACH1, ZNF322, ZNF623, ZBTB24, ZNF581, HOXB4, SAFB2, JDP2, ZBTB18, ZFHX3, ZNF8, SNIP1, ZNF85, MEF2D, NOTCH3, PAX3, FOXP2, ZNF224, ZBED4, HMG20B, ZBTB7B, GLI4, NAB2, ZNF597, ATF5, HHEX, AEBP2, ZNF30, ZSCAN2, CUX1, RAG1, RBM34, ID2, ZNF843, RLF, DMRT1, TEAD2, TET1, ZNF146, E2F2, DIDO1, ZNF331, SKIL, RORA, CHAF1B, ARHGAP35, ZNF579, INSM2, ALKBH3, BANP, CIC, NUP153, ZNF213, ZFP91, CREB3, NFRKB, MSX1, ELF5, HOXC6, MZF1, NCOA6, TOX4, SATB1, ZNF175, SETD7, BARX1, HOXA1, HMBOX1, EWSR1, E2F5, ZNF184, HES2, DLX6, ELF2, CBFA2T2, ZBTB12, IRF9, AHRR, DLX4, ZNF592, ZNF549, ZNF407, ZNF664, UBP1, GCM2, SETX, TCF7, FOXG1, ZNF84, RUVBL1, SETD1A, ZNF250, MORC2, LHX9, EPC1, POU2AF1, ZNF257, ZNF784, ZNF10, DBP, ARNT2, ZNF610, BPTF, KLF7, ZNF507, ZBED5, HOXB6, ZSCAN30, ZNF391, MAFG, SUPT20H, SRSF9, ATF6, ZNF618, ZSCAN29, FOXO4, HOXA10, SUMO1, LHX2, PHF2, ZNF816, ZNF354B, CIITA, IRF5, BRCA2, MXD1, KAT5, KDM5D, ZC3H11A, BACH2, SFMBT1, DYRK1A, TAF9B, BARX2, CREB3L4, AUTS2, HES4, GLI3, ZNF449, CEBPZ
